Paper: PMC11202835
Gene lists read by software from the paper's tables and supplementary files (Rummagene). Names were converted to human gene symbols, whatever the organism studied; row order is not kept.

Column: genes-15-00718.nxml-Table_3-Feature_Genes
Genes (12): ERCC1, TAB3, TULP3, OAS3, FOXJ2, BAZ2A, MGLL, TCTN2, IRF9, IFI6, OAS1, RAB8A
